Paper: PMC7935743
Source: Rummagene, which extracts columns of genes from supplementary tables. Genes are given as human symbols even where the study used another organism, and not in the table's order.

Column: v1.xml-Table_2-Axial_spondyloarthritis
Genes (15): ACSL4, CA8, CABIN1, CASP4, CASP5, FMR1, IFT56, MTA1, OSTF1, REPIN1, SLC41A1, SPECC1L, TLR4, USP15, USP8

Column: v1.xml-Table_2-Sarcoidosis
Genes (11): ALOX5, ANXA3, B2M, DDX3Y, FOLR3, IFI27, KDM5D, PFKFB3, RPS4Y1, USP9Y, ZFY

Column: v1.xml-Table_2-Unnamed_6
Genes (19): ARMC1, ARRB2, CAND1, FUBP1, GMIP, GOLGA8B, LASP1, MARK2, MOB3A, NAA15, NOL11, PLEKHM1, PRPF39, PXN, SHPRH, SYNCRIP, SYNJ2BP, U2SURP, URI1

Column: v1.xml-Table_2-Unnamed_9
Genes (17): BCL11B, CAND1, DENND11, DYRK2, ETS1, GDF11, GTPBP8, OXCT1, PLEKHA1, SACS, SFXN1, SLC38A1, SLC41A1, ZFP14, ZNF510, ZNF549, ZNF780B
